Gene lists read by software from the paper's tables and supplementary files (Rummagene). Names were converted to human gene symbols, whatever the organism studied; row order is not kept.

Genes (17): FGG, SLC4A1, HP, C1QC, SERPINA1, APOA1, CD5L, C3, VTN, TF, ALB, C1QB, F5, FGA, A2M, C1QA, FCN3
Column: NA-006-D4NA00345D.nxml--Gene

Genes (38): SERPINA3, C1QA, ACTB, GC, FGA, VTN, HRG, JCHAIN, ITIH4, C1QC, ANK1, THBS1, ITIH2, ITIH1, A2M, SLC4A1, APOA1, CP, HPX, APOB, APOE, FGG, C4BPA, SPTB, LBP, CLU, F5, SERPINA1, SPTA1, FGB, FCN2, C3, TF, FCN3, HP, ALB, CD5L, C1QB
Column: NA-006-D4NA00345D-s001.pdf-0-Gene

Genes (41): C1QB, HP, C3, JCHAIN, THBS1, ACTB, C4A, SPTB, A2M, DSP, FCN2, ITIH4, TF, ANK1, VTN, FGB, ANXA1, CFHR1, C1QC, ITIH2, SERPINA1, ALB, SLC4A1, CLU, APCS, CP, FGG, ITIH1, FCN3, CD5L, HPX, CFH, SERPINA3, FGA, HSP90AA1, SPTA1, F5, HRG, STOM, C1QA, APOA1
Column: NA-006-D4NA00345D-s001.pdf-26-Gene

Genes (24): VTN, A2M, C1QB, FGB, THBS1, SERPINA1, PRDX2, C1QC, ANK1, STOM, C3, SPTB, HRG, FGA, ACTB, C1QA, APOA1, ALB, FGG, FCN3, F5, CD5L, SPTA1, SLC4A1
Column: NA-006-D4NA00345D-s001.pdf-28-Gene

Genes (36): CD5L, THBS1, HP, CP, FGG, ALB, SERPINA1, C4A, ITIH4, FCN2, FCN3, C3, SERPINA3, APOE, HRG, C1QC, APCS, HPX, ITIH1, APOA4, ITIH2, AHSG, APOA1, C1QB, SLC4A1, CFH, VTN, FGA, TF, F5, SERPING1, GSN, AZGP1, A2M, CFB, FGB
Column: NA-006-D4NA00345D-s001.pdf-29-Gene

Genes (21): CFB, A2M, GSN, CP, HP, CFH, APOA4, FCN2, HPX, STOM, C4BPA, APOB, ANK1, GC, APOE, SPTA1, APCS, THBS1, CLU, SPTB, LBP
Column: NA-006-D4NA00345D-s001.pdf-33-Gene

Genes (9): CP, STOM, HPX, CFB, ITIH4, APCS, SERPINA3, APOA4, GC
Column: NA-006-D4NA00345D-s001.pdf-34-IGKV3-15

Genes (25): A2M, ITIH2, PRDX2, THBS1, APOA4, SPTB, HPX, APOB, APOE, CLU, CFH, C3, ANK1, GSN, CFB, CP, F5, AZGP1, SPTA1, FCN2, STOM, HP, GC, SLC4A1, LBP
Column: NA-006-D4NA00345D-s001.pdf-35-CLU_1; NA-006-D4NA00345D-s001.pdf-35--3_96

Genes (16): ANK1, HPX, SPTB, GSN, CFB, SPTA1, ITIH4, APOA4, CLU, FCN2, SLC4A1, GC, PRDX2, TF, STOM, APOE
Column: NA-006-D4NA00345D-s001.pdf-245-APOB

Paper: PMC11334990
